Paper: PMC12732740
Gene lists read by software from the paper's tables and supplementary files (Rummagene). Names were converted to human gene symbols, whatever the organism studied; row order is not kept.

Column: ijms-26-11788.nxml-Table_1-Gene
Genes (16): PDE4B HBG2 EZR EIF4A2 CCL3 BTG2 ZAP70 PPP6R2 XPO7 ADM FCMR JAK1 PPP1R15A ETS1 CD44 CXCL1
